Paper: PMC13789723
Gene lists read by software from the paper's tables and supplementary files (Rummagene). Names were converted to human gene symbols, whatever the organism studied; row order is not kept.

Column: Table4.xlsx-TOP_100-Gene_Symbol
Genes (99): GPN1, UBXN2A, NUP205, TSLIG3A, NUDCD3, RFC2, PNO1, SSBP1, ATP5MF-PTCD1, PGAM5, POT1, USP39, TUBA1B, PRKDC, WDR43, POLR1A, FARSB, GPATCH4, MRM2, RNPS1, UBE3C, SERBP1, CKAP5, PNPT1, RRP15, SSRP1, PSME3, LMBR1, DDX19A, CHCHD3, DFFA, MTPN, GRWD1, DHX9, URB2, SMYD5, NIPA2, SET, MRTO4, EXOC4, HEATR1, CUL1, POM121C, YKT6, KHSRP, PWP1, AGK, EIF4H, HNRNPK, DHX37, PMS2, ABCE1, POLR1B, TNPO3, NCAPG2, CIAO1, ZKSCAN5, RRP1B, CNOT4, GEMIN5, GCC1, BAZ1B, GART, METTL2B, PPP1R8, KPNB1, DNAAF5, ZNF777, YTHDF2, HNRNPR, NIP7, POM121, DNAJB6, DHX33, CBLL1, WDCP, DPH2, PSMC2, ZBTB9, DDX18, ABCF1, ZNF282, STARD7, RHEB, TSR1, PA2G4, OGFOD1, TSN, ZNF786, WDR3, TTC4, E2F6, EFTUD2, ZNF398, NUCLEOLIN, ELAVL1, NOLC1, PUS7, RNASEH1
